Gene lists read by software from the paper's tables and supplementary files (Rummagene). Names were converted to human gene symbols, whatever the organism studied; row order is not kept.

Genes (10): CD3D CREB1 EPAS1 HSPA1A HSPA1B NFE2L2 NFKB1 NFKB2 RELA RELB
Column: 12672_2025_3170_MOESM1_ESM.xlsx-Tstr_signature_genes-HIF1A

Paper: PMC12271563
